Paper: PMC8339674
Gene lists read by software from the paper's tables and supplementary files (Rummagene). Names were converted to human gene symbols, whatever the organism studied; row order is not kept.

Column: EMBR-22-e52716-s012.xlsx-Dataset_EV5_DMCpG_motifs-symbol; EMBR-22-e52716-s005.xlsx-Dataset_EV6_DhmR_motifs-symbol
Caption: consensus transcription factor (TF) binding sites (± 100 bp, centered on the sites; Dataset **EV5**)  Dataset EV5  Click here for additional data file
Genes (267): TFAP2A FLI1 HOXB4 HIF1A TBX20 BCL6 CTCF TP63 NEUROD1 ELF5 JUND ISL1 JUN SREBF2 REST MYBL2 BMAL1 NR2F2 DMRTB1 MYCN RFX3 FOXL2 IRF8 LHX2 TFAP4 MYOG TAL1 CTCFL TP53 PRDM9 NKX3-2 MEF2C MAFA PAX3 SMAD2 PPARG NFYA BATF3 HSF1 ZBTB12 PRDM1 CRX MAFF HOXA9 CDX2 STAT4 PAX7 GATA1 MYC FOXM1 E2F1 TBXT TGIF1 POU2F2 GSC ELF1 TCF7L2 RBPJ MAFK CREB1 SOX2 EHF ARNT EOMES FOS NR5A1 ZNF143 TEAD4 ERG MAX TCF21 IRF4 ZNF264 KLF4 STAT5A ZNF519 PAX6 ZFX NFIB LHX1 FOXA1 ZNF382 AR KLF1 HNF1A ZNF136 EGR1 PAX5 NR3C1 FOSL1 PRDM14 PDX1 MEIS1 TCF7L1 GATA4 BHLHE40 ESRRA ETV2 ESRRB USF2 THAP11 EPAS1 RORC HOXB13 ESR1 DMC1 DDIT3 CDX4 TBX5 POU3F3 POLR2A ATF7 ZNF467 EP300 NKX2-5 PGR FOXP1 ZBTB18 MITF GATA2 ZIC1 NR1H4 ATOH1 OTX2 SOX3 RARA SP1 NR1D1 POU3F1 ZNF416 SPI1 ZNF415 NKX3-1 GATA3 SOX9 GFI1B SOX15 ZFP3 RFX1 ZNF692 ZNF263 SMAD4 TCF12 HOXA2 DMRT1 GLI3 CLOCK TFCP2L1 RXRA NKX6-1 TGIF2 TFAP2C SOX10 EGR2 SOX6 FOXO3 ZSCAN22 MAZ NPAS1 NFE2L2 KLF9 ATF1 ZNF189 HOXD13 ATF2 POU5F1 ZNF528 NR4A1 ZNF322 ASCL1 OLIG2 RFX2 FOXA2 ZNF317 STAT6 ETV1 ZNF675 NKX2-1 RELA NR1H2 MYBL1 ELK4 CEBPB FOXK2 SMAD3 YY1 RFX5 SOX4 SRF NPAS2 VDR KLF10 LHX3 E2F4 HNF4A STAT1 NANOG FOXH1 THRA PBX3 SIX2 SREBF1 NRF1 NFKB1 PITX1 E2F6 USF1 MYOD1 ATF3 KLF3 SPDEF KLF14 TBP NKX2-2 EBF1 TEAD2 POU3F2 ZBTB33 PAX8 NR5A2 HOXC9 BACH2 MEF2D THRB NFE2 ZNF41 NFATC1 ONECUT1 MEF2B FOSL2 BACH1 PTF1A GRHL2 PKNOX1 IRF2 MEF2A PHOX2A TCF3 KLF5 E2F7 RUNX2 GATA6 GABPA CUX2 ZNF165 STAT3 RARG IRF1 MYF5 ATF4 NR2E1 FOXO1 ZNF711 BATF NR2C2 PBX1 TBX21 ETS1 ZNF16 POU1F1 IFNB1 MYB SIX1 ELK1 ZNF669 RUNX1 SPIB

Column: EMBR-22-e52716-s010.xlsx-Dataset_EV8_DAR_motifs-symbol
Caption: Motif analysis of regions in each cluster (Fig 4D, Dataset **EV8**)  Dataset EV8  Click here for additional data file
Genes (253): SREBF2 NKX6-1 ZIC1 NKX2-2 HOXB13 ZNF143 STAT1 NKX2-1 SOX6 POU2F2 ATF4 KLF9 PAX6 LHX3 POU3F2 ATF3 PITX1 THRA PBX1 SPI1 NR4A1 SP1 RXRA FOXL2 FOSL1 GLI3 FLI1 BACH2 POU1F1 MYCN LHX1 TFCP2L1 ELK1 RFX5 EGR1 HOXB4 POU3F1 HSF1 PHOX2A TBX5 OTX2 NPAS1 TBX21 NR2F2 RELA SPIB ETV1 E2F6 RBPJ MEF2C NRF1 FOS MYC ZBTB33 CRX THRB IRF2 GATA1 TBX20 E2F4 GATA4 USF1 RARA MAFA NR3C1 DMRTB1 FOXO3 TP53 ATF2 ZFX NANOG TEAD4 TAL1 TCF12 SMAD4 ASCL1 HOXC9 ZBTB12 E2F1 KLF14 ZNF692 TCF3 PAX8 ZNF322 MEF2D NR5A2 GSC TGIF2 CUX2 MAFF RFX1 MEF2B NKX3-1 RUNX2 TGIF1 BCL6 FOXP1 SOX15 TFAP4 STAT5A MYF5 PAX7 FOXA2 NFKB1 KLF3 KLF1 HNF1A ZNF382 MYB IRF8 PDX1 PAX5 USF2 NFE2L2 GATA6 NKX2-5 EBF1 RFX2 JUND RFX3 FOXM1 NFIB EHF SMAD2 ZNF467 FOXO1 FOXK2 GRHL2 FOXA1 SREBF1 STAT6 SOX9 PTF1A ZBTB18 ZNF711 NR1D1 CTCFL BMAL1 KLF10 SPDEF ETS1 CEBPB DMC1 ZNF669 NFATC1 HNF4A ETV2 SRF MYOG FOXH1 SOX10 SOX3 ATF7 ZNF317 ZNF189 ESRRA TBXT MEIS1 KLF5 MAFK TCF21 SIX2 CLOCK MYOD1 NKX3-2 BHLHE40 MITF ZSCAN22 NR2E1 FOSL2 PKNOX1 REST OLIG2 NPAS2 STAT4 RORC PRDM9 CDX2 STAT3 GABPA SOX2 EGR2 YY1 ERG NR1H2 TP63 MAX CDX4 ESR1 SOX4 ESRRB ZNF416 EOMES EPAS1 ZNF263 GFI1B GATA3 POU5F1 CTCF MYBL2 ELF1 DDIT3 ATF1 MAZ E2F7 PAX3 NR5A1 TCF7L1 RUNX1 PRDM1 TEAD2 KLF4 RARG BATF3 NEUROD1 PPARG ZFP3 IRF4 NFE2 HIF1A HOXD13 NR2C2 GATA2 IFNB1 DMRT1 ATOH1 BACH1 ELK4 TFAP2C ELF5 AR NFYA POU3F3 HOXA2 VDR HOXA9 SIX1 PGR MEF2A LHX2 TBP TCF7L2 BATF IRF1 PBX3 JUN PRDM14 ISL1 MYBL1 ONECUT1 TFAP2A SMAD3 NR1H4
